Gene lists read by software from the paper's tables and supplementary files (Rummagene). Names were converted to human gene symbols, whatever the organism studied; row order is not kept.

Genes (11): BARD1, BLM, CCND1, ERCC5, FGF19, FGF4, JAK2, KRAS, RANBP2, SPEN, ZNF217
Column: mmc1.pdf-7-Gene_ID; mmc1.pdf-7-Symbol; mmc2.pdf-43-Gene_ID; mmc2.pdf-43-Symbol

Genes (28): ABL2, ACVR1, ACVR1B, AKT1, AKT2, AKT3, ALK, ALOX12B, ANKRD11, ANKRD26, APC, AR, ARAF, ARFRP1, ARID1A, ARID1B, ARID2, ARID5B, ASXL1, ASXL2, ATM, ATR, ATRX, AURKA, AURKB, AXIN1, AXIN2, AXL
Column: mmc1.pdf-8-ABL1; mmc2.pdf-44-ABL1

Genes (28): BRAF, BRCA1, BRCA2, BRD4, BRIP1, BTG1, BTK, CALR, CARD11, CASP8, CBFB, CBL, CCND1, CCND2, CCND3, CCNE1, CD274, CD276, CD74, CD79A, CD79B, CDC73, CDH1, CDK12, CDK4, CDK6, CDK8, EMSY
Column: mmc1.pdf-8-BMPR1A; mmc2.pdf-44-BMPR1A

Genes (28): CSF3R, CSNK1A1, CTCF, CTLA4, CTNNA1, CTNNB1, CUL3, CUX1, CXCR4, CYLD, DAXX, DCUN1D1, DDR2, DDX41, DHX15, DICER1, DIS3, DNAJB1, DNMT1, DNMT3A, DNMT3B, DOT1L, E2F3, EED, EGFL7, EGFR, EIF1AX, EIF4A2
Column: mmc1.pdf-8-CSF1R; mmc2.pdf-44-CSF1R

Genes (28): ABRAXAS1, AMER1, ERG, ERRFI1, ESR1, ETS1, ETV1, ETV4, ETV5, ETV6, EWSR1, EZH2, FANCA, FANCC, FANCD2, FANCE, FANCF, FANCG, FANCI, FANCL, FAS, FAT1, FBXW7, FGF1, FGF10, FGF14, FGF19, TENT5C
Column: mmc1.pdf-8-ERCC5; mmc2.pdf-44-ERCC5

Genes (26): ADGRA2, FLT1, FLT3, FLT4, FOXA1, FOXL2, FOXO1, FOXP1, FRS2, FUBP1, FYN, GABRA6, GATA1, GATA2, GATA3, GATA4, GATA6, GEN1, GID4, GLI1, GNA11, GNA13, GPS2, GREM1, GRIN2A, GRM3
Column: mmc1.pdf-8-FLI1; mmc2.pdf-44-FLI1

Genes (26): H3-4, H3C12, H3C13, H3C14, HLA-A, HLA-B, HLA-C, HNF1A, HNRNPK, HOXB13, HRAS, HSD3B1, HSP90AA1, ID3, IDH1, IDH2, IFNGR1, IGF1, IGF1R, IGF2, IKBKE, IKZF1, IL10, IL7R, INHA, INHBA
Column: mmc1.pdf-8-HIST1H3I; mmc2.pdf-44-HIST1H3I

Genes (26): KEAP1, KEL, KIF5B, KIT, KLF4, KLHL6, KMT2B, KMT2C, KMT2D, KRAS, LAMP1, LATS1, LATS2, LMO1, LRP1B, LYN, LZTR1, MALT1, MAP2K2, MAP2K4, MAP3K1, MAP3K13, MAP3K14, MAP3K4, MAPK1, MAPK3
Column: mmc1.pdf-8-KDR; mmc2.pdf-44-KDR

Genes (22): MSH2, MSH3, MSH6, MST1R, MTOR, MUTYH, MYC, MYCL, MYCN, MYD88, MYOD1, NAB2, NBN, NCOA3, NEGR1, NF2, NFE2L2, NFKBIA, NKX2-1, NKX3-1, NOTCH1, NOTCH4
Column: mmc1.pdf-8-MRE11A; mmc2.pdf-44-MRE11A

Genes (27): PAX5, PAX7, PAX8, PBRM1, PDCD1, PDCD1LG2, PDGFRA, PDGFRB, PDK1, PGR, PHF6, PHOX2B, PIK3C2B, PIK3C2G, PIK3C3, PIK3CA, PIK3CB, PIK3CD, PIK3CG, PIK3R1, PIK3R2, PIK3R3, PIM1, PLCG2, PLK2, PMAIP1, PMS1
Column: mmc1.pdf-8-PAX3; mmc2.pdf-44-PAX3

Genes (28): COP1, PTEN, PTPN11, PTPRD, PTPRS, PTPRT, QKI, RAB35, RAC1, RAD21, RAD50, RAD51, RAD51B, RAD51C, RAD51D, RAD52, RAD54L, RAF1, RANBP2, RARA, RASA1, RB1, RBM10, RECQL4, REL, RET, RHEB, RHOA
Column: mmc1.pdf-8-PTCH1; mmc2.pdf-44-PTCH1

Genes (27): SETBP1, SETD2, SF3B1, SH2B3, SH2D1A, SHQ1, SLIT2, SLX4, SMAD2, SMAD3, SMAD4, SMARCA4, SMARCB1, SMARCD1, SMC1A, SMC3, SNCAIP, SOCS1, SOX10, SOX17, SOX2, SOX9, SPEN, SPOP, SPTA1, SRC, SRSF2
Column: mmc1.pdf-8-SDHD; mmc2.pdf-44-SDHD

Genes (27): CCN6, TERT, TET1, TET2, TFE3, TFRC, TGFBR1, TGFBR2, TMEM127, TMPRSS2, TNFAIP3, TNFRSF14, TOP1, TOP2A, TP53, TP63, TRAF2, TRAF7, TSC1, TSC2, TSHR, U2AF1, VEGFA, VHL, VTCN1, WT1, XIAP
Column: mmc1.pdf-8-TCF7L2; mmc2.pdf-44-TCF7L2

Genes (13): BAP1, BARD1, BBC3, BCL10, BCL2, BCL2L1, BCL2L2, BCL6, BCOR, BCORL1, BCR, BIRC3, BLM
Column: mmc1.pdf-9-B2M; mmc2.pdf-45-B2M

Genes (13): CDKN1B, CDKN2A, CDKN2B, CDKN2C, CENPA, CHD2, CHD4, CHEK1, CHEK2, CIC, CREBBP, CRKL, CRLF2
Column: mmc1.pdf-9-CDKN1A; mmc2.pdf-45-CDKN1A

Genes (14): EML4, EP300, EPCAM, EPHA3, EPHA5, EPHA7, EPHB1, ERBB2, ERBB3, ERBB4, ERCC1, ERCC2, ERCC3, ERCC4
Column: mmc1.pdf-9-EIF4E; mmc2.pdf-45-EIF4E

Genes (12): FGF23, FGF3, FGF4, FGF5, FGF6, FGF8, FGF9, FGFR1, FGFR3, FGFR4, FH, FLCN
Column: mmc1.pdf-9-FGF2; mmc2.pdf-45-FGF2

Genes (14): H1-2, H2BC5, H3-3A, H3-3B, H3-5, H3C1, H3C10, H3C2, H3C3, H3C4, H3C6, H3C7, H3C8, HGF
Column: mmc1.pdf-9-GSK3B; mmc2.pdf-45-GSK3B

Genes (14): INPP4B, INSR, IRF2, IRF4, IRS1, IRS2, JAK1, JAK2, JAK3, JUN, KAT6A, KDM5A, KDM5C, KDM6A
Column: mmc1.pdf-9-INPP4A; mmc2.pdf-45-INPP4A

Genes (13): KMT2A, MCL1, MDC1, MDM2, MDM4, MED12, MEF2B, MEN1, MET, MGA, MITF, MLH1, MPL
Column: mmc1.pdf-9-MAX; mmc2.pdf-45-MAX

Genes (14): NRAS, NRG1, NSD1, NTRK1, NTRK2, NTRK3, NUP93, NUTM1, PAK1, PAK3, PAK5, PALB2, PARP1, PRKN
Column: mmc1.pdf-9-NPM1; mmc2.pdf-45-NPM1

Genes (14): PNRC1, POLD1, POLE, PPARG, PPM1D, PPP2R1A, PPP2R2A, PPP6C, PRDM1, PREX2, PRKAR1A, PRKCI, PRKDC, PRSS8
Column: mmc1.pdf-9-PMS2; mmc2.pdf-45-PMS2

Genes (13): RIT1, RNF43, ROS1, RPS6KA4, RPS6KB1, RPS6KB2, RPTOR, RUNX1, RUNX1T1, RYBP, SDHA, SDHAF2, SDHB
Column: mmc1.pdf-9-RICTOR; mmc2.pdf-45-RICTOR

Genes (11): ELOC, STAG2, STAT3, STAT4, STK11, STK40, SUFU, SYK, TAF1, TBX3, TCF3
Column: mmc1.pdf-9-STAG1; mmc2.pdf-45-STAG1

Genes (9): XRCC2, YAP1, YES1, ZBTB2, ZBTB7A, ZFHX3, ZNF217, ZNF703, ZRSR2
Column: mmc1.pdf-9-XPO1; mmc2.pdf-45-XPO1

Paper: PMC12629792
